Source: Rummagene, which extracts columns of genes from supplementary tables. Genes are given as human symbols even where the study used another organism, and not in the table's order.

Genes (55): LRP2, CDC20, TAS2R4, SGPL1, OIT3, MYO3B, KLHL41, TIE1, HYI, TYSND1, MAB21L3, SPOCK2, MED8, BBS5, FASTKD1, PALD1, DNAJB12, DHRS9, PLA1A, MICU1, PPA1, PIF1, PTPRF, ELOVL1, MCU, COX17, DDIT4, GSK3B, ADAMTS14, SLC22A15, PLA2G12B, SAR1A, CFAP57, ATP1A1, C1orf210, SSB, SZT2, ST6GALNAC3, POPDC2, NUDT13, PCBD1, LRRC20, METTL5, PHOSPHO2, CFAP144, P4HA1, EIF4EBP2, ABCB11, NPFFR1, TMEM125, ASCC1, PPIG, KLHL23, EBNA1BP2, ANAPC16
Column: 12864_2021_8236_MOESM1_ESM.xlsx-Table_S2-Unnamed_7
Caption: phenotype information for growth performance, serum indicators and leg disorder were listed in Table S**1**  Additional file 1: Table S1. The phenotypic information of VVD and sound broile. Table S2. Annotated candidate genes to VVD trait. Table S3. Annotated candidate genes to ALP trait. Table S4. GO enrichment analysis of the candidate genes for VVD trait in Valgus-varus Deformity Broilers. Table S5. KEGG enrichment analysis of the candidate genes for VVD trait. Table S6. GO enrichment analysis of the candidate genes for ALP trait in Valgus-varus Deformity Broilers. Table S7. KEGG enrichment analysis of the candidate genes for ALP trait in Valgus-varus Deformity Broilers

Genes (28): KCNJ1, HYLS1, BARX2, KCNJ5, TIRAP, ADAMTS8, ST14, TMEM45B, PRDM10, SRPRA, CDON, APLP2, PANX3, ETS1, MSANTD2, FOXRED1, SIRAL1, NFRKB, SLC37A2, HEPACAM, RPUSD4, FLI1, KIRREL3, ZBTB44, SNX19, ST3GAL4, ADAMTS15, DCPS
Column: 12864_2021_8236_MOESM1_ESM.xlsx-Table_S3-Unnamed_6

Paper: PMC8734266
